Gene lists read by software from the paper's tables and supplementary files (Rummagene). Names were converted to human gene symbols, whatever the organism studied; row order is not kept.

Genes (5): FAT1, ME1, ME2, ME3, PCDHGB7
Column: 1749-799X-6-12.nxml--Unnamed_0; 1749-799X-6-12.nxml--Unnamed_5
Caption: for extension (range: 0.96-0.99). Mean MCV values were obtained during knee extension (8%, range: 4-**1**)  Intra- and inter-observer reliabilityInter-observer reliabilityME1ME2ME3ME4ME5ME6Mean

Paper: PMC3059297
